Paper: PMC12211440 (part 1 of 3)
Gene lists read by software from the paper's tables and supplementary files (Rummagene). Names were converted to human gene symbols, whatever the organism studied; row order is not kept.

Column: 12864_2025_Article_11807.nxml-Table_2-Genes
Genes (20): AKAP11 ANKRD17 ANKS1A BCL11B CHEK1 FIP1L1 GEMIN2 HMBOX1 JARID2 MIB1 MYSM1 NCOA2 NCOA3 PRC1 RICTOR RNF111 TRIM33 XRN1 ZNF93 ZYG11A

Column: 12864_2025_11807_MOESM4_ESM.xlsx-Table_S3-Unnamed_1
Genes (1829): A1CF AASDHPPT ABCD4 ABCF3 ABCG4 ABCG5 ABL1 ABTB2 ACAT1 ACER3 ACOT1 ACOT13 ACOT2 ACP6 ACTL6A ACTN1 ACTR10 ACTR3B ACVR1B ACVR1C ACVR2B ACYP1 ADAM8 ADAMTS12 ADAMTS18 ADAMTS2 ADAMTS3 ADAT1 ADD1 ADD2 ADGRA3 ADGRD1 ADGRL1 ADH5 ADI1 ADK ADO ADPGK ADRA2B AFG2A AGTRAP AHCYL1 AHR AHSA1 AIMP2 AK1 AKAP13 AKIP1 AKIRIN2 ALAS1 ALDH1A2 ALDH3A2 ALDH5A1 ALKBH4 ALOX15 AMACR ANAPC10 ANAPC16 ANKFN1 ANKRD10 ANKRD11 ANKRD30BL ANKRD44 ANKRD7 ANO3 ANXA4 AOAH AOC2 AP1M2 APIP APPL2 ARAP2 ARB2A ARCN1 ARF5 ARFIP1 ARHGAP19 ARHGAP39 ARHGAP45 ARHGEF16 ARHGEF26 ARHGEF3 ARHGEF39 ARID1A ARID2 ARID4A ARL1 ARL13B ARL14EP ARL4C ARL6 ARMC10 ARMC8 ARMC9 ARMH1 ARNT2 ARPP21 ARV1 ASAH1 ASAH2B ASAP1 ASB8 ASF1B ASGR1 ASNSD1 ASPHD2 ASZ1 ATAD3C ATF6 ATG4C ATP10D ATP1B1 ATP5MC1 ATP5MC3 ATP5MF ATP5PO ATP6V0B ATP6V1C2 ATP6V1G1 ATP6V1H ATP7B ATR ATRNL1 ATXN2 ATXN7L3B AZIN2 B3GALNT1 B3GALNT2 B4GALT1 B4GALT4 B9D1 BACH2 BAG6 BAIAP2 BANP BARD1 BARHL2 BAZ1B BBS4 BBS9 BCAR1 BCAT2 BCL11B BCL2L10 BCL2L12 BCL2L13 BCLAF3 BCO1 BDNF BEND7 BFAR BHMT2 BICD1 BICRA BIN3 BIRC6 BLCAP BMP2K BMPR2 BNIP1 BNIP3L BOD1 BOLA3 BRCA1 BRCA2 BRD3 BRD3OS BRI3 BRI3BP BRK1 BRME1 BRPF1 BTBD8 BTF3L4 BTNL9 BTRC C10orf90 C10orf95 C12orf75 C15orf61 C17orf58 C17orf75 C19orf47 C19orf67 C1orf174 C1orf210 C1orf226 C2orf15 C3orf49 C4orf50 C4orf51 C5orf34 C5orf47 C6orf52 C9orf43 CACNA1D CALCOCO2 CAMK1D CAMLG CAMSAP1 CAP2 CAPN10 CAPN13 CAPN3 CARS1 CASP12 CASP6 CASP8 CASP9 CAVIN2 CBLN4 CBX2 CBY1 CCDC120 CCDC137 CCDC141 CCDC15 CCDC18 CCDC181 CCDC191 CCDC73 CCDC91 CCDC93 CCL20 CCNP CCNY CCR3 CCZ1 CCZ1B CD47 CD81 CD83 CDC123 CDC25B CDC40 CDC42SE2 CDC45 CDCA3 CDH1 CDH3 CDH4 CDH8 CDK10 CDK2AP2 CDKAL1 CDS1 CEBPD CELA2A CELF1 CELF2 CENPI CENPK CENPP CENPV CEP104 CEP135 CEP152 CEP192 CEP20 CEP41 CEP76 CEP78 CEP85 CEP95 CES2 CETN3 CFAP210 CFAP298 CFAP298-TCP10L CFAP299 CFAP36 CFAP53 CFAP77 CFAP96 CHAF1B CHD2 CHD4 CHD6 CHEK2 CHFR CHMP3 CHN1 CHODL CHPT1 CHRNA7 CHST13 CHUK CHURC1 CIAO2A CIAPIN1 CIRSR CISH CKAP4 CKAP5 CKMT2 CKS1B CLCN3 CLDN10 CLDN18 CLEC10A CLEC3A CLIP1 CLMB CLMN CLN5 CLN8 CLOCK CLPTM1 CLSTN1 CLTRN CLUH CMAS CMC1 CMTM4 CMTM8 CNGB3 CNN3 CNNM1 CNOT11 CNRIP1 CNTN4 CNTN5 COA1 COA8 COG2 COG6 COL12A1 COL22A1 COL4A4 COMMD1 COMMD10 COMMD2 COMMD4 COMMD7 COMMD8 COPRS COPS3 COPS8 COQ2 COQ6 CORO2A COX8C COXFA4L3 CPAP CPEB1 CPLANE1 CPNE2 CPSF2 CPT2 CRABP1 CRAMP1 CREB3L2 CRELD2 CRLS1 CRMP1 CRY1 CRYM CRYZ CSNK1G1 CSNK1G2 CSRP2 CTBP1 CTBP2 CTDSPL CTNNBIP1 CTSC CTTN CUL1 CUTC CUX1 CWC25 CXXC4 CYB5A CYLD CYP19A1 CYP2C18 CYP46A1 CYP4X1 CYP7B1 CYSTM1 DAB1 DAB2IP DACT3 DAND5 DAP DAPP1 DARS1 DCAF10 DCAF7 DCBLD1 DCHS2 DCLK2 DCP1B DCTN5 DCTN6 DCTPP1 DCUN1D5 DCX DDAH1 DDIT4 DDX19A DDX55 DEAF1 DENND4C DENND6A DEPDC7 DERA DGUOK DHCR7 DHRS1 DHTKD1 DHX30 DHX32 DHX33 DMAC1 DMRTA1 DMRTB1 DNAAF10 DNAAF2 DNAAF5 DNAAF9 DNAH10 DNAH11 DNAH3 DNAI3 DNAJB11 DNAJC13 DNAJC19 DNAJC24 DNAJC3 DNAJC9 DNAL4 DNMT3B DOCK10 DOK5 DOP1B DORIP1 DPF1 DPF2 DPF3 DPP3 DPY30 DRAM2 DRC10 DSCAM DSN1 DSTYK DTNBP1 DTWD1 DTX2 DUSP5 DUSP6 DUSP7 DUSP8 DVL2 DYNC2LI1 DYNLT1 DYNLT2B DZIP1 E2F4 E2F8 EBF1 EBP ECSCR EDA EDC4 EDN1 EEF1A1 EEF2 EEPD1 EFCAB11 EFCAB14 EFCAB7 EFCC1 EFNA5 EFNB2 EHBP1 EHMT1 EI24 EID1 EIF2AK1 EIF2AK4 EIF4A2 EIF4E3 EIPR1 ELAPOR2 ELAVL1 ELAVL2 ELK3 ELOVL4 EMSY EMX1 ENKD1 ENPP2 ENTR1 ENY2 EP400 EPC1 EPCAM EPHB2 EPRS1 EPS8 ERCC4 ERFE ERG28 ERH ERI2 ERLEC1 ERLIN1 ERMARD ERMP1 ERP44 ERVFRD-1 ESCO1 ESD ESPL1 ETFA ETS1 EXOC2 EXOG EXOSC3 EXOSC7 EXOSC9 EXT1 EZHIP FAAP24 FABP5 FADS1 FAHD1 FAIM FAM111B FAM114A2 FAM117A FAM131A FAM149A FAM161A FAM167A FAM184B FAM220A FAM221A FAM76A FAM9C FANCD2 FANCL FAT1 FBH1 FBLIM1 FBXL13 FBXL17 FBXL22 FBXL6 FBXL7 FBXO10 FBXO22 FBXO27 FBXO30 FBXO32 FBXO43 FBXO45 FBXO7 FBXW12 FBXW4 FCHO1 FDX1 FEN1 FEZ2 FGD6 FGF12 FGF14 FGF9 FGFR1 FHL5 FHOD3 FICD FIGN FKBP14 FKBP6 FKTN FLYWCH2 FMNL1 FN1 FNDC3B FOXO3 FOXP1 FRA10AC1 FRAT1 FRMD3 FSAF1 FSIP2 FST FSTL5 FTL FURIN FYB2 FYN FZD3 GABRG3 GAD1 GALNT1 GALNT18 GALNT5 GAS2L3 GAS6 GATA4 GATB GBP2 GCA GCH1 GCLM GET1 GGACT GGCT GGCX GGNBP2 GGT7 GLB1 GLB1L GLCCI1 GLIS3 GLT1D1 GLYATL1 GMDS GNA11 GNAI1 GNAQ GNB1 GNB3 GNG10 GNPDA1 GNPDA2 GOLGA1 GOLGA2 GOLGA3 GOPC GORASP2 GPLD1 GPR137B GPR160 GRAMD2B GRAMD4 GRB10 GRB7 GRIK2 GRIP1 GRM4 GRM5 GRTP1 GTF2H2 GTSE1 GUCY2C H2BK1 H6PD HACE1 HACL1 HAS3 HAUS4 HDAC3 HDGFL2 HDGFL3 HEATR6 HELZ HEPHL1 HES6 HEXB HGS HHEX HIBADH HIC2 HIKESHI HILPDA HINT3 HIPK2 HMBOX1 HMGN1 HMGXB4 HOOK2 HOOK3 HOXA3 HOXB7 HOXD8 HPRT1 HPS3 HPS4 HSBP1 HSD17B6 HSD17B7 HSP90B1 HSPA4L HSPE1 HTR2A HTR4 ICA1 ICE1 ID3 IDH1 IDS IER3IP1 IFNAR1 IFNGR2 IFT25 IFT54 IFT74 IFT81 IFTAP IGDCC3 IGF2BP2 IGFBP1 IGFBP3 IGFLR1 IGHMBP2 IGSF11 IKZF4 IL15RA IL17C IL17RB IMMP1L INPP5E INSIG1 INTS10 INTS13 INTS14 INTS15 IQCB1 IRAK1BP1 IRAK2 IRF8 ISG20 ISL1 ISOC1 ITFG1 ITGA9 ITGAE ITPRID2 ITSN2 JARID2 JTB JUND JUP KANK2 KAZN KBTBD3 KBTBD7 KCNG2 KCNH1 KCNJ12 KCNJ6 KCNK13 KCNN2 KCNQ3 KCTD15 KCTD5 KDM5A KDM6A KDM6B KHDC3L KHDRBS3 KHSRP KIAA0586 KIDINS220 KIF14 KIF16B KIF3A KIFBP KIFC3 KIT KLF11 KLF2 KLHDC3 KLHL20 KLHL23 KLHL26 KLHL28 KLHL3 KLHL42 KLHL7 KLHL8 KMT2B KRABD1 KRR1 L3HYPDH L3MBTL1 LACTB LAGE3 LAMA2 LAMB1 LAMC1 LAMP2 LCOR LDHAL6A LDHC LEF1 LEO1 LEPROT LIMK2 LINGO1 LIX1 LLGL2 LMAN1 LMAN2 LMNB2 LMO1 LMO3 LNX1 LONP2 LONRF1 LRATD2 LRRC1 LRRC17 LRRC28 LRRC3B LRRC4 LRRC42 LRRC59 LRRC8A LRRC8B LRRC8C LRRFIP1 LRRK1 LSM11 LSM4 LSM6 LSS LTBP1 LTN1 LYPLAL1 LYST MACROD2 MAFG MAGI1 MAGI3 MAGOH MAL2 MANSC1 MAP1S MAP2K1 MAP3K20 MAP4K4 MAP9 MAPDA MAPK4 MAPRE3 MAPT MARCHF4 MARCHF5 MAST4 MAT2B MBD4 MCAM MCMBP MCOLN2 MCU MCUB MCUR1 MDH1 ME1 MEAF6 MECR MED14 MED19 MED20 MED25 MED8 MEIKIN MELK MESP1 METTL15 METTL17 METTL21A METTL25B MEX3A MFAP2 MFF MGA MGST1 MGST2 MIA2 MICAL2 MIDN MIER2 MIMS2 MINDY2 MIPEP MIS18A MISO1 MITD1 MITF MIXL1 MKLN1 MKNK1 MKNK2 MKRN2 MLLT1 MLLT10 MMAA MMD MMP11 MMS22L MMUT MNAT1 MND1 MNT MOB1A MOB3B MOS MPDZ MPHOSPH6 MPHOSPH8 MPP4 MRAS MRC1 MRNIP MROH2A MRPL18 MRPL32 MRPL4 MRPL42 MRPS10 MRPS31 MRPS6 MRPS9 MRRF MSX1 MSX2 MT1E MT1F MT1G MT1H MT2A MTARC2 MTERF3 MTF2 MTFR1 MTIF3 MTLN MTMR3 MTR MTRES1 MTX2 MUS81 MXD4 MXI1 MYCBP2 MYLIP MYO6 MYO9A MYOCD MYOM2 MYPOP MYT1L MYZAP N4BP1 N4BP2 NADK NADK2 NAE1 NAGK NAGPA NALCN NAPEPLD NARS2 NAT2 NAV2 NBN NBPF1 NBPF12 NCAPD3 NCAPG2 NCBP3 NCEH1 NCOA1 NDEL1 NDRG1 NDUFA8 NDUFB1 NDUFC1 NECAB1 NECAP2 NEK3 NELFA NELL1 NEMF NEMP1 NETO2 NEUROG1 NFATC3 NFE2L2 NFIB NFKBIA NFRKB NFU1 NHLRC3 NHSL3 NINL NIPSNAP3A NKX3-1 NLGN4X NME7 NMNAT3 NOL4 NPAS2 NPAT NPC1 NPDC1 NPL NR1H2 NR1H4 NR2F1 NR2F2 NR6A1 NRBP1 NRG1 NRIP1 NRIP3 NSDHL NSF NSG1 NSL1 NSMCE2 NSMCE3 NUB1 NUCB2 NUDCD2 NUDT11 NUDT6 NUDT7 NUF2 NUFIP2 NUP210 NUP37 NUP62 NUP85 NUP93 NWD2 NYAP2 OAF OCIAD1 ODF2L ODR4 OGFOD3 OGG1 OLFM4 OLIG1 OOEP OOSP3 OR2T4 OR51M1 OR7E24 ORAI2 ORC1 ORC5 ORMDL1 OSBPL3 OSR1 OSR2 OSTF1 OTUB1 OTUD3 OTUD4 OXSM P4HB PABPC4 PACRGL PAG1 PAIP2 PAK1IP1 PAK6 PALD1 PANK1 PAPSS1 PAPSS2 PARD3 PARD6G PARK7 PARP12 PARP16 PARVB PASK PBLD PBRM1 PBX1 PCBD1 PCBP1 PCDH11X PCGF1 PCID2 PCLO PCOLCE2 PCP4L1 PCSK9 PCTP PDCD2 PDCD5 PDCD7 PDE7A PDE9A PDIA6 PDIK1L PDLIM1 PDLIM3 PEBP1 PEBP4 PEPD PER2 PES1 PEX3 PEX7 PGBD5 PGCKA1 PGM2 PGS1 PHC2 PHF13 PHF14 PHF20 PHIP PHOSPHO2 PIAS1 PIAS2 PID1 PIGP PIGV PIGX PIK3C2A PIK3CA PIP4K2C PISD PIWIL1 PIWIL2 PKP2 PLA2G12B PLCB1 PLCH2 PLEKHA1 PLGRKT PLIN5 PLK3 PLOD2 PLPBP PLPP4 PLPP6 PLPPR2 PLXDC2 PMS1 PNMA8A PNPLA4 PNPLA8 PNPT1 POC5 POGLUT2 POGZ POLDIP2 POLE2 POLG2 POLR1F POLR1H POLR3E POMZP3 PORCN POU2F1 PPARA PPARD PPCS PPFIA1 PPHLN1 PPIP5K2 PPM1G PPP1R13B PPP1R14C PPP1R2B PPP1R35 PPP3CA PPP3CC PRADC1 PRDX3 PREB PREPL PRICKLE2 PRIM1 PRIM2 PRKACA PRKAR1A PRKAR2A PRKCH PRKRA PRMT2 PROSER2 PRR16 PRR23E PRUNE1 PSD3 PSENEN PSMA5 PSMA7 PSMB5 PSMD1 PSMD11 PSMD7 PSMF1 PSMG2 PTGFRN PTN PTP4A2 PTPDC1 PTPN13 PTPN3 PTPN4 PTPRG PTPRK PTTG1IP PUDP PUM2 PXK PXN PYGO2 PYM1 QKI QSOX2 RAB18 RAB20 RAB28 RAB29 RAB3GAP2 RAB6D RABGAP1 RABL6 RAC1 RAD17 RAD50 RAD51D RAD54B RADIL RALA RALBP1 RALGPS1 RASEF RASGEF1B RASL11A RBBP7 RBBP8 RBFOX2 RBM11 RBM18 RBM38 RBPMS RCAN1 RCC1L RCC2 RCOR1 REDIC1 REL REPIN1 RETREG1 REV1 RFESD RFLNB RGMA RGMB RGS9 RHOT1 RIBC2 RIIAD1 RIMS2 RIOK1 RIOX2 RIPK2 RIPOR2 RLIG1 RLN1 RMDN1 RMI2 RNASEH1 RNF114 RNF130 RNF135 RNF144B RNF170 RNF212 RNF216 RNF24 RNF34 RNFT1 RNH1 RNLS RNPEP RP9 RPA1 RPIA RPN2 RPP38 RPRD2 RPS3A RPS4X RPS6KA2 RPUSD4 RRAGA RS1 RSPH3 RSPH4A RSRC1 RSU1 RTKN2 RTN4IP1 RTN4R RTTN RUMY3 RUNDC3B RUNX1T1 RUVBL1 RYR2 S100Z SACK1E SAMD1 SAMD4B SANBR SAP30 SAV1 SAXO6 SAYSD1 SBK1 SCAPER SCARB2 SCFD1 SCG2 SCGB2B2 SCIN SCML1 SCN9A SCOC SDC3 SDCBP SDCCAG8 SDE2 SDHAF4 SDHB SDS SEC22C SEC24B SEC61B SECISBP2 SELENOF SELENOK SELENON SEMA3C SEMA3E SEMA4B SEPHS1 SEPHS2 SEPTIN11 SEPTIN2 SERPINB9 SERPINF2 SESN1 SESTD1 SETDB2 SFI1 SFMBT1 SGCD SGCZ SGPP2 SH2D4B SH3BP5 SH3GL1 SH3KBP1 SHD SHLD1 SHMT2 SIAH2 SIN3B SIPA1L2 SIRT7 SIVA1 SIX1 SKAP2 SKP1 SKP2 SLC10A3 SLC10A4 SLC16A10 SLC1A2 SLC24A5 SLC25A37 SLC25A42 SLC25A5 SLC27A2 SLC2A4RG SLC30A8 SLC31A1 SLC33A1 SLC35A2 SLC35A3 SLC35B2 SLC35B4 SLC35D1 SLC35G1 SLC39A14 SLC3A1 SLC41A3 SLC43A3 SLC49A4 SLC5A11 SLC5A3 SLC60A1 SLC66A3 SLC6A11 SLC6A20 SLC75A1 SLC7A11 SLC7A7 SLC7A9 SLC9A9 SLCO3A1 SLF1 SLU7 SMAD5 SMARCAL1 SMC1B SMCO4 SMIM14 SMIM19 SMIM8 SMKR1 SMYD4 SNAP29 SNAPIN SNCB SNRNP48 SNRPE SNX2 SNX24 SNX25 SOCS2 SOCS7 SOD1 SOHLH2 SORBS2 SORCS2 SORL1 SOX1 SOX30 SOX6 SOX7 SP110 SP3 SPAG16 SPATA22 SPCS1 SPG21 SPHKAP SPICE1 SPIN3 SPINK2 SPOCK3 SPOP SQLE SQOR SRD5A1 SREBF2 SREK1IP1 SRGAP1 SRI SRPK2 SRSF12 SS18L2 SSBP3 SSR1 ST3GAL1 ST6GALNAC3 ST7 ST8SIA1 STAG3 STARD3 STARD3NL STARD7 STAT5B STK3 STK38 STK4 STPG2 STRBP STX16 STX2 STXBP6 SUCO SUGCT SUGT1 SULT4A1 SUMO1 SUN1 SUPT20H SUPV3L1 SURF2 SUSD3 SVBP SWAP70 SYNE1 SYNJ2BP SYNRG SYT1 SYT17 TAB1 TAB2 TACC3 TADA3 TAF6 TAF8 TAFA5 TAOK1 TAOK3 TARBP1 TASOR TBC1D31 TBC1D7 TBK1 TBL1X TBX3 TCAF1 TCERG1L TCF4 TCFL5 TDP1 TDRD1 TDRD10 TDRD12 TDRD7 TDRP TECPR2 TENT4A TESK1 TEX261 TEX264 TEX9 TFAP2B TFAP2D TFG TGFBRAP1 THOC6 THOC7 THRA THRB THSD7A TIAM1 TICAM1 TIGAR TIMCC TIMELESS TIMM21 TIMM9 TIPARP TJAP1 TLCD4 TLE1 TLE6 TLE7 TLK1 TM2D3 TM7SF3 TM9SF4 TMBIM4 TMC2 TMED4 TMEM108 TMEM109 TMEM11 TMEM120B TMEM131 TMEM131L TMEM141 TMEM14A TMEM14B TMEM14C TMEM150A TMEM168 TMEM170B TMEM171 TMEM179B TMEM18 TMEM181 TMEM184B TMEM187 TMEM205 TMEM216 TMEM218 TMEM230 TMEM231 TMEM243 TMEM245 TMEM252 TMEM38B TMEM41A TMEM43 TMEM50A TMEM50B TMEM51 TMEM60 TMEM69 TMEM80 TMEM9B TMOD1 TMSB4X TNFAIP6 TNNT1 TNPO3 TNRC6A TNRC6B TOB1 TOGARAM2 TOMM5 TOPAZ1 TOR2A TP53 TPH2 TPK1 TPM1 TPMT TPRA1 TRAF3IP2 TRAK1 TRAM1 TRIM37 TRIM58 TRIM59 TRIM62 TRIM9 TRIOBP TRIP11 TRIP12 TRIP13 TRIT1 TRMT11 TRMT112 TRMT44 TROAP TRPC4 TRPC6 TRPC7 TSC22D2 TSG101 TSHZ1 TSKU TSNAX TSPAN12 TSPAN5 TSPAN7 TSPAN9 TTC3 TTC32 TTC5 TTC7B TTC8 TTF2 TUBA1C TUBD1 TUBG1 TUBGCP3 TUNAR TUSC1 TWIST1 TXLNB TXN2 TYW1B UBA3 UBAC2 UBE2H UBE2I UBE2L3 UBE2N UBE2R2 UBE2T UBE3B UBIAD1 UBLCP1 UBR2 UBR4 UBTF UBXN4 UCK2 UFL1 UGCG UGP2 UGT2A1 UGT8 UHRF1 UHRF2 UMODL1 UNKL UPF3A UPP2 USB1 USF2 USO1 USP13 USP14 USP30 USP40 USP43 USP48 USP50 USP8 USP9X UXS1 VAMP3 VAMP4 VANGL1 VEZF1 VGLL4 VIPR2 VPS13C VPS26C VPS29 VPS35 VPS37A VPS37B VPS50 VRK1 WASF3 WASHC1 WASHC2C WASHC3 WASL WBP4 WDR11 WDR53 WDSUB1 WDTC1 WIF1 WIPI1 WIPI2 WRAP73 WRN WRNIP1 WWC3 XIRP2 XPA XPC XRCC1 XRN2 XRRA1 XXYLT1 XYLT1 YARS2 YIF1A YIPF6 YPEL1 YTHDF1 YWHAB YWHAG ZAR1L ZBTB16 ZBTB17 ZBTB38 ZBTB43 ZBTB49 ZBTB7C ZC3H12A ZC3H18 ZC3H3 ZC3H7A ZCCHC3 ZCRB1 ZDBF2 ZDHHC13 ZDHHC18 ZDHHC21 ZDHHC7 ZFAND6 ZFHX3 ZFP30 ZFYVE21 ZHX1 ZHX2 ZIC2 ZIM2 ZKSCAN7 ZMPSTE24 ZMYM3 ZMYM5 ZMYND8 ZNF14 ZNF142 ZNF160 ZNF182 ZNF185 ZNF215 ZNF22 ZNF236 ZNF251 ZNF274 ZNF277 ZNF292 ZNF322 ZNF33A ZNF354A ZNF395 ZNF397 ZNF407 ZNF416 ZNF425 ZNF438 ZNF44 ZNF462 ZNF502 ZNF513 ZNF514 ZNF521 ZNF540 ZNF546 ZNF556 ZNF558 ZNF559 ZNF598 ZNF599 ZNF618 ZNF706 ZNF71 ZNF727 ZNF738 ZNF74 ZNF76 ZNF77 ZNF770 ZNF831 ZNF879 ZP1 ZP2 ZP3 ZPBP2 ZSCAN2 ZSWIM7 ZXDC

Column: 12864_2025_11807_MOESM4_ESM.xlsx-Table_S3-Unnamed_2
Genes (1804): A4GALT AAMDC ABCB7 ABCB9 ABCD3 ABHD17B ABHD3 ABI1 ABRAXAS2 ACAD9 ACAT2 ACBD3 ACBD5 ACER2 ACP1 ACSS2 ACTR1A ACTR1B ACTR2 ACTR5 ADAM10 ADAMTS15 ADAP2 ADCY9 ADIPOR1 ADIPOR2 ADISSP ADM ADSL AEBP2 AEN AFDN AFG2B AFMID AGFG1 AGK AGO2 AHCY AHDC1 AIDA AIMP1 AK3 AK6 AKAP17A AKAP8 AKT1S1 ALDH16A1 ALG1 ALG2 ALG5 ALKBH1 ALPG ALS2 ALYREF AMDHD2 ANGEL2 ANKHD1 ANKRD33B ANKRD35 ANKRD45 ANKRD54 ANKS6 ANLN ANXA2 AP3B1 AP3D1 AP4M1 APEH APLP2 APOO APPBP2 APTX AQP11 AREL1 ARF1 ARF6 ARFGAP3 ARFIP2 ARGFX ARGLU1 ARHGAP1 ARHGAP11B ARHGEF18 ARHGEF7 ARK2N ARL16 ARL4A ARL4D ARL5B ARL6IP6 ARMC5 ARMH3 ARPC3 ARPC5L ARRDC2 ARSK ASB1 ASH1L ASXL1 ATF1 ATF4 ATG12 ATG13 ATG14 ATG3 ATG5 ATIC ATMIN ATOSB ATP10A ATP1B2 ATP1B3 ATP23 ATP5F1A ATP5F1B ATP5MK ATP8B1 ATP9B ATXN7L3 AURKAIP1 AXIN1 B2M B4GALT5 B4GALT7 B9D2 BAG3 BAG5 BAMBI BANF1 BASP1 BATF2 BBIP1 BCL10 BCL2L11 BCL9 BICC1 BICDL1 BIK BIRC5 BLMH BLOC1S6 BLVRB BMP6 BNIP3 BOK BORCS6 BPNT2 BRAP BRMS1L BSCL2 BTAF1 BTBD7 BTG1 BTG3 BUD31 BZW2 C11orf58 C11orf98 C12orf57 C12orf60 C12orf76 C17orf67 C19orf12 C19orf25 C19orf53 C1D C1GALT1 C1QBP C1S C1orf122 C1orf52 C21orf91 C2CD2L C4orf46 C5orf15 C6orf120 C9orf40 C9orf85 CAB39 CACNB3 CAD CADPS CALM3 CALN1 CAMK2G CANT1 CATSPER2 CAVIN3 CBFA2T2 CBFB CBL CBLN1 CBX3 CBX4 CCDC12 CCDC124 CCDC136 CCDC142 CCDC200 CCDC27 CCDC47 CCDC62 CCDC8 CCDC97 CCK CCNA1 CCNE1 CCNE2 CCNF CCNK CCNL1 CCNL2 CCNQ CCNYL1 CCS CCSAP CCT3 CCT8 CD63 CD72 CD74 CDC14B CDC14C CDC25A CDC26 CDC27 CDC34 CDC42 CDC50A CDH24 CDIPT CDK11B CDK13 CDK19 CDK5R1 CDK9 CDR2 CDT1 CDV3 CEBPG CELA3B CELF5 CENPA CENPH CENPN CENPT CEP55 CEP57 CEP57L1 CEP63 CEP85L CERS5 CFAP20 CFDP1 CFL1 CFLAR CHCHD2 CHCHD3 CHIC1 CHKA CHMP1A CHMP1B CHMP2B CHMP5 CHORDC1 CHP1 CHTOP CIAO2B CILK1 CIZ1 CKS2 CLDN6 CLK3 CLK4 CLP1 CLPB CLPP CLPX CLTB CLTC CMC2 CMPK1 CNEP1R1 CNIH4 CNKSR3 CNOT9 CNPY4 CNST CNTROB COA6 COA7 COL6A1 COL6A5 COLGALT1 COQ3 COQ7 CORO1C COTL1 COX17 COX19 COX4I1 COX5A COX5B COX6A1 COX6B2 COX8A COXFA4 CPHXL CPNE1 CPOX CPT1C CREBL2 CRHBP CRIPT CRK CRLF3 CSKMT CSNK1E CSNK2A2 CSRNP1 CSRP3 CSTF1 CSTF3 CTBS CTCF CTDNEP1 CTDP1 CTDSP1 CTDSP2 CTNNBL1 CTNND2 CTSV CUL3 CWC15 CXADR CXCL14 CYB5B CYCS CYRIB CYTH3 DAP3 DARS2 DAW1 DBI DBR1 DCAF13 DCAF17 DCAF4L2 DCBLD2 DCLRE1B DDHD2 DDI2 DDIT3 DDX17 DDX3Y DDX49 DDX5 DECR1 DEF8 DENND10 DENND2A DENR DESI2 DGKI DHFR DHRS7B DHX15 DHX40 DHX9 DIABLO DIP2A DIPK1A DLX2 DMD DNAJA2 DNAJB12 DNAJB6 DNAJC1 DNAJC15 DNAJC17 DNAJC18 DNAJC25 DNAJC8 DNASE1 DNM2 DNPEP DOK1 DOK4 DONSON DPEP1 DPH3 DPH7 DPM1 DR1 DRAM1 DRC11 DSE DSP DUS3L DUSP12 DUSP18 DUSP23 DUSP3 DUT DUXB DVL1 DYNC2I1 DYNLL1 DYNLL2 DZANK1 E4F1 EBLN2 EBNA1BP2 ECI1 EDAR EDEM3 EED EEF1AKMT2 EFNB3 EIF1 EIF1AD EIF1B EIF2AK2 EIF2AK3 EIF3H EIF3I EIF3K EIF3M EIF4A3 EIF4EBP2 EIF4G1 EIF4H EIF5 EIF5A2 ELAVL3 ELL ELL2 ELOB ELOC ELP1 ELP6 EMC4 EMC6 EMC7 EMC8 ENAH ENOX2 EOLA1 EPAS1 EPHB3 EPOR ERCC6 ERCC8 ERFL ERRFI1 ESRP2 ETNK1 EVI5 EWSR1 EXD2 EXO1 EXO5 EXOSC1 EXOSC5 EXOSC6 EYS F11R F2RL1 FAAP20 FAM117B FAM168B FAM222A FAM234B FAM89A FAM89B FAM9A FANCI FASTKD5 FAU FAXC FBL FBXL12 FBXL3 FBXO31 FBXO33 FBXO46 FBXW7 FDFT1 FGF18 FGFR1OP2 FIBCD1 FIGNL1 FIS1 FKBP4 FLCN FNBP1 FNIP2 FOS FOXI3 FOXJ2 FOXN3 FOXR1 FRAT2 FSD1L FSTL4 FUS FUT4 FYRD1 FZD4 FZD7 GABARAPL2 GABPA GABPB2 GABRQ GADD45B GALM GALNT11 GAN GANAB GARIN2 GARS1 GART GATC GATD1 GBX2 GCAT GCFC2 GCLC GCNT1 GDAP1 GDAP2 GEMIN6 GFOD1 GFOD2 GFPT1 GGPS1 GINS4 GIP GLG1 GLI3 GLMN GLO1 GLOD4 GLRX5 GLS GLUD1 GLUL GMPR GMPS GNA14 GNAT3 GNB2 GNG5 GNPTAB GOLGA7 GOLPH3L GOLT1B GON7 GPATCH11 GPBP1L1 GPCPD1 GPN3 GPR155 GPR37L1 GPR75 GPS2 GPX1 GRAMD1B GRB2 GRK3 GRK4 GRN GRPEL1 GSK3B GSTCD GTF2A1 GTF2A2 GTF2E2 GTF2F2 GTPBP3 H1-2 H2AC17 H2AC18 H2AC6 H2AX H2AZ1 H2AZ2 H2BC12 H2BC21 H2BC4 H2BC5 H2BC6 H3-3A H3-5 H3C2 H3Y1 H3Y2 H4C8 H4C9 HAPSTR1 HAT1 HAUS2 HCFC2 HDAC5 HDAC8 HECA HEY2 HIF1A HINFP HIPK3 HM13 HMGCS1 HMOX2 HNRNPA0 HNRNPA1 HNRNPA2B1 HNRNPA3 HNRNPAB HNRNPC HNRNPCL1 HNRNPCL2 HNRNPDL HNRNPF HNRNPLL HNRNPM HOMER2 HOMER3 HOXA2 HS2ST1 HS6ST1 HSCB HSD17B12 HSF1 HSPA2 HSPA5 HUNK HUS1 HYAL2 HYKK IDI1 IER5 IFI27L1 IFT46 IKZF5 IL13RA1 IL6R IL6ST IMPDH1 INCENP ING3 INIP INO80 INO80C INPP1 INPP4B INPP5J INPP5K INSIG2 INTS4 INTS8 IPO11 IQGAP3 IRS1 IRX5 ISCA1 ISY1 ITGAL ITGB3BP ITPKA ITPR2 ITPR3 ITPRIPL2 JAG1 JAGN1 JKAMP JMJD6 JOSD1 KANSL2 KANSL3 KARS1 KAT2A KAT8 KATNBL1 KBTBD2 KCNC3 KCNH7 KCNMB4 KCTD20 KCTD6 KDM2B KDM5B KEAP1 KHDC1 KHDC1L KHDC4 KIAA0753 KIAA1143 KIAA1191 KIAA2012 KIF1B KIF21B KIF23 KIF5C KLF10 KLF16 KLF3 KLF4 KLF5 KLHDC4 KLHDC7A KLHL11 KLHL17 KLHL25 KPNA6 KPTN KRAS KRT10 LACC1 LAMP1 LARP4B LASP1 LBH LDAF1 LDHD LEUTX LHX2 LHX9 LIMS1 LIN7C LLPH LMBR1 LMBR1L LMO4 LNPK LNX2 LONP1 LPAR2 LPCAT2 LRIG2 LRP10 LRP1B LRPPRC LRRC20 LRRC38 LRRC40 LSM10 LSM8 LUC7L LUC7L2 LURAP1 LUZP1 LYPLA1 LYRM1 M6PR MACO1 MAD1L1 MAD2L1BP MAEA MAIP1 MAJIN MALRD1 MALSU1 MAN1A1 MAN1B1 MAN2C1 MANEA MANF MAP1A MAP1LC3B MAP1LC3B2 MAP3K8 MAP4K5 MAP7D2 MAPK1IP1L MAPRE1 MARCHF1 MARCHF3 MARCHF6 MARCHF8 MARCKSL1 MARF1 MARS1 MAST2 MAST3 MASTL MAT2A MBD1 MBD2 MBD3 MBD3L2 MBD3L2B MBD3L4 MCC MCCC1 MCM10 MCRIP2 MDN1 MEA1 MED22 MED23 MED26 MED30 MED31 MED6 MEF2D METTL16 MEX3B MFAP3 MFSD11 MFSD2B MICOS13 MICU1 MID1 MIEN1 MIMS1 MKRN1 MLF1 MLXIP MMADHC MNMIP1 MOB1B MOB2 MORC3 MOSMO MPDU1 MPLKIP MPP3 MPPE1 MRE11 MRFAP1 MROH1 MRPL12 MRPL14 MRPL17 MRPL20 MRPL22 MRPL41 MRPL43 MRPL47 MRPL48 MRPL50 MRPL51 MRPL55 MRPL57 MRPS11 MRPS12 MRPS15 MRPS16 MRPS21 MRPS23 MRPS28 MRPS34 MRPS7 MSH6 MSL3 MSRB1 MSTO1 MT1A MTA2 MTCH1 MTHFS MTMR7 MTO1 MTRF1 MTRF1L MTUS2 MVB12A MYC MYCN MYDGF MYH9 MYL6 MZT1 NAA20 NAA50 NAA60 NAF1 NANOG NAP1L1 NAP1L4 NAPB NARF NAT9 NAV3 NBPF15 NBPF20 NBPF9 NCAPD2 NCBP2AS2 NCK2 NCLN NCOA6 NDRG3 NDST1 NDUFA2 NDUFA6 NDUFAB1 NDUFAF5 NDUFAF7 NDUFAF8 NDUFB10 NDUFB11 NDUFB3 NDUFB6 NDUFB7 NDUFB9 NDUFC2 NDUFS5 NDUFV3 NEDD4L NEFM NET1 NF2 NFAT5 NFATC2IP NFIC NFIL3 NFYA NFYB NGLY1 NHP2 NIBAN1 NIFK NINJ1 NIP7 NIPA2 NIPAL3 NKAPD1 NKIRAS1 NKX1-2 NMD3 NMRAL1 NMT1 NMT2 NOAZFP NOCT NOL11 NOL6 NOL7 NOL9 NOLC1 NOP10 NOP16 NOSIP NPIPB13 NPIPB15 NPIPB3 NPIPB4 NPIPB5 NPLOC4 NPRL3 NPTX2 NQO1 NQO2 NR2E1 NRBF2 NSA2 NSD2 NSMAF NT5DC1 NTMT1 NUDC NUDCD3 NUDT15 NUDT4 NUDT4B NUFIP1 NUP107 NUP153 NUP205 NUP50 NUP98 NUTF2 NXT1 OARD1 OASL OAZ1 ODC1 OGFOD1 OPTN ORC6 ORMDL2 OSBPL6 OSGEP OST4 OTX1 OVOL1 OXSR1 P4HA1 PABPC1 PABPN1 PAFAH1B1 PAGR1 PALM PANK2 PARD6B PARP11 PARPBP PARS2 PAXBP1 PAXIP1 PCARE PCBP2 PCMT1 PCNT PCYT1A PDCD10 PDCD11 PDCD4 PDCD6IP PDCL PDCL3 PDE11A PDE4D PDE4DIP PDE6D PDK3 PDLIM5 PDPK1 PDPN PEA15 PER1 PET100 PEX12 PEX39 PFDN1 PFKFB2 PFN1 PGAM1 PGAP2 PGD PGM5 PGP PHACTR1 PHACTR4 PHF23 PHF6 PHLPP2 PHTF2 PHYH PHYKPL PIAS4 PIERCE2 PIGH PIK3C2B PIK3R4 PILRB PIM1 PIM3 PIP4P1 PITPNA PKD1 PKHD1L1 PKN2 PLA2G15 PLAA PLBD1 PLCL1 PLEKHB2 PLIN4 PLLP PLPP5 PLS1 PLXNA4 PNKD PNMA1 PNO1 PNRC1 PNRC2 POLA1 POLB POLD3 POLE POLH POLN POLR1C POLR1D POLR2B POLR2C POLR2F POLR2G POLR2I POLR2L POLR3F POLR3H POLR3K POMC POP7 POR POT1 POTEG POTEM POU2F2 PPA1 PPAN PPARGC1B PPFIA3 PPIL3 PPM1A PPM1D PPM1E PPME1 PPP1CA PPP1CC PPP1R15A PPP1R15B PPP1R16A PPP1R21 PPP2CA PPP2CB PPP2R1B PPP2R5A PPP2R5C PPP4R3A PPP6C PPP6R3 PPTC7 PRAMEF10 PRAMEF11 PRAMEF14 PRAMEF2 PRAMEF22 PRAMEF25 PRAMEF7 PRDM4 PRDX1 PRELID1 PREX1 PRKCE PRKD1 PRKN PRMT3 PRNP PROCA1 PRP4K PRPF18 PRPF38A PRPF38B PRPF6 PRPF8 PRPS2 PRPSAP1 PRR13 PRR14 PRR20G PRX PSAP PSMA6 PSMB1 PSMB2 PSMB3 PSMC2 PSME3 PSPC1 PTAFR PTAR1 PTBP1 PTPN11 PTPN2 PTPN21 PTPRJ PTS PURB PUS1 PWWP2A PXMP4 PYCR1 QRICH1 R3HCC1L RAB10 RAB11A RAB11FIP2 RAB12 RAB1A RAB21 RAB2A RAB30 RAB33B RAB35 RAB3D RAB5A RAB6A RABGGTA RABIF RABL3 RAD52 RAD54L2 RAE1 RAN RANBP1 RANBP10 RAP1GDS1 RAPGEF2 RAPH1 RARS1 RASA1 RASGRP1 RASSF5 RASSF8 RBBP5 RBM14 RBM19 RBM28 RBM39 RBM47 RBM4B RBM5 RBM8A RBMS1 RC3H2 RCBTB1 RCE1 RDH10 REEP5 REEP6 RELB RELL1 RERE RETREG3 REXO4 REXO5 RFC2 RFK RFWD3 RGL3 RGPD8 RGS10 RGS16 RGS6 RGS8 RHBDD3 RHEBL1 RHOA RHOB RHOT2 RIC8A RIDA RIMKLA RIMKLB RIPOR3 RITA1 RMND1 RMP64 RNASEH2C RNF10 RNF103 RNF115 RNF126 RNF138 RNF168 RNF185 RNF19B RNF2 RNF20 RNF213 RNF214 RNF41 RNPS1 ROR2 RPF2 RPL10L RPL13 RPL13A RPL14 RPL18 RPL19 RPL21 RPL22L1 RPL26 RPL34 RPL39L RPL3L RPL5 RPL6 RPL9 RPLP0 RPN1 RPP14 RPP25 RPP30 RPP40 RPS10 RPS19BP1 RPS26 RPS7 RPS8 RPUSD1 RREB1 RRN3 RRP12 RRP36 RRS1 RSKR RSL1D1 RSL24D1 RSRC2 RSRP1 RUFY1 RUNX1 RWDD1 RWDD3 RYBP RYK RYR1 RYR3 S100A11 SACS SAFB SALL4 SAMD4A SAMHD1 SAP18 SAP30L SAR1A SART3 SATB2 SAXO1 SBDS SCAF4 SCAMP1 SCAMP4 SCAND1 SCARA5 SCART1 SCNM1 SCO1 SDC4 SDHAF1 SELENOM SELENOS SELENOW SENP3 SENP5 SERF2 SERINC1 SERTAD1 SERTAD3 SESN2 SETD1A SETD2 SETD3 SETD4 SETD5 SF1 SF3B5 SF3B6 SFPQ SFXN5 SGK1 SGPP1 SH2D1B SH3BGRL3 SH3D19 SH3GLB1 SH3PXD2A SHC1 SHMT1 SHOC2 SHPK SHQ1 SIAH1 SIN3A SIX2 SKA2 SKA3 SKIC3 SKIC8 SLAIN2 SLC16A6 SLC17A7 SLC20A1 SLC25A11 SLC25A16 SLC25A25 SLC25A28 SLC25A3 SLC25A33 SLC25A53 SLC30A6 SLC34A2 SLC35A5 SLC35E4 SLC35F2 SLC36A2 SLC37A1 SLC38A2 SLC39A11 SLC39A6 SLC39A9 SLC3A2 SLC41A1 SLC44A1 SLC61A1 SLC66A2 SLC71A2 SLC7A5 SLC7A6OS SLC9A1 SLIRP SMARCC2 SMCR8 SMG1 SMG5 SMIM20 SMPD4 SMU1 SNAI1 SNAI3 SNAPC2 SNAPC3 SNF8 SNIP1 SNN SNRNP200 SNRPA1 SNRPB SNRPB2 SNRPD1 SNRPD2 SNRPG SNRPN SNTB2 SNU13 SNUPN SNX13 SON SORCS3 SOWAHC SOX11 SOX15 SPAG6 SPATA2 SPATA33 SPATA4 SPECC1L SPESP1 SPG7 SPHK1 SPMIP4 SPPL3 SPRED2 SPRING1 SPRY4 SPRYD3 SPTBN1 SRCAP SRP14 SRPRA SRR SRRD SRSF10 SRSF2 SRSF7 SRSF9 SSNA1 SSU72 SSU72L2 ST3GAL2 ST6GAL1 STAM STIL STK35 STMN3 STOM STRIP1 STXBP5 STYX SUB1 SUMO3 SUPT16H SUPT5H SUPT6H SURF6 SYNGR2 SYNJ1 SYPL1 SYS1 SYTL3 TACC2 TACR3 TAF1 TAF11 TAF12 TAF13 TAF1A TAF3 TAGLN2 TARDBP TASP1 TATDN1 TBC1D12 TBC1D17 TBCC TBCD TBP TBPL2 TCEANC TCEANC2 TCF24 TCF25 TCOF1 TCTA TCTN2 TDRD5 TEAD1 TECR TECTA TEDC2 TENT2 TENT4B TERF2 TERF2IP TET1 TEX2 TFB1M TFB2M TGIF1 TGM7 TGS1 THAP1 THAP11 THAP12 THAP8 THBS4 THOC5 TIA1 TIAL1 TIGD7 TIMM10 TIMM10B TIMM13 TIMM17A TIMM29 TIMM50 TIMM8A TIMMDC1 TIMP1 TINCR TINF2 TIPRL TK1 TLE5 TLK2 TLNRD1 TM9SF1 TMA7 TMC7 TMCC1 TMCO1 TMED10 TMEM107 TMEM126B TMEM134 TMEM143 TMEM158 TMEM165 TMEM167A TMEM167B TMEM185A TMEM200A TMEM208 TMEM41B TMEM65 TMEM68 TMSB10 TMUB2 TMX3 TNFAIP1 TNFRSF12A TNNC2 TNPO2 TOB2 TOLLIP TOM1L2 TOMM20 TOMM40 TOP1MT TOPBP1 TOR1A TOR1AIP2 TOR1B TP53BP2 TP53RK TP73 TPD52L2 TPGS2 TPI1 TPPP TPPP3 TPST1 TRA2B TRAF4 TRAF5 TRAM2 TRAPPC2B TRAPPC3 TRAPPC4 TRIM24 TRIM28 TRIM33 TRIM41 TRIM60 TRIML2 TRIP10 TRIR TRMO TRMT5 TRPM6 TRRAP TSEN54 TSKS TSLIG2 TSLIG3A TSNAXIP1 TSPAN13 TSPAN14 TSPAN17 TTC23L TTK TTL TTPAL TUBB6 TUBE1 TUBGCP4 TUG1 TULP4 TUSC2 TVP23B TWSG1 TXN TXNL4B TYSND1 TZMP1 UBALD2 UBAP2 UBE2B UBE2C UBE2D1 UBE2E2 UBE2G1 UBE2L5 UBE2M UBE2S UBE2Z UBL5 UBP1 UBTD1 UBTD2 UBXN1 UCK1 UCKL1 UFC1 UNC5C UPRT UQCC3 UQCC4 UQCR10 UQCRC1 UQCRC2 UQCRFS1 UQCRH URB1 URB2 URGCP URI1 UROS USP11 USP12 USP19 USP21 USP42 USP45 USP49 USP7 USPL1 UTP4 UXT VAPA VASP VAV3 VCF1 VCP VEZT VHL VIL1 VKORC1 VMA21 VMP1 VPS4A VPS4B VPS53 VSIG10 WBP11 WDCP WDFY2 WDR47 WDR5 WDR55 WDR62 WDR83 WFDC2 WIZ WSB1 WTAP WWOX WWTR1 XPO4 XPO6 YAF2 YBX1 YES1 YIPF1 YIPF4 YKT6 YOD1 YPEL5 YRDC YTHDC2 YWHAQ YY1 ZBTB35 ZBTB39 ZC3H14 ZCCHC10 ZCCHC9 ZCWPW1 ZFAND4 ZFP28 ZFP42 ZFP91 ZFR2 ZFYVE1 ZKSCAN1 ZMAT3 ZMYM6 ZNF101 ZNF124 ZNF141 ZNF174 ZNF213 ZNF229 ZNF26 ZNF263 ZNF264 ZNF280C ZNF296 ZNF329 ZNF335 ZNF345 ZNF383 ZNF394 ZNF419 ZNF426 ZNF445 ZNF461 ZNF492 ZNF501 ZNF506 ZNF510 ZNF511 ZNF525 ZNF526 ZNF548 ZNF555 ZNF562 ZNF570 ZNF576 ZNF585B ZNF595 ZNF596 ZNF600 ZNF606 ZNF622 ZNF66 ZNF669 ZNF676 ZNF677 ZNF680 ZNF697 ZNF705A ZNF707 ZNF716 ZNF717 ZNF730 ZNF736 ZNF765 ZNF778 ZNF79 ZNF823 ZNF850 ZNFX1 ZNHIT2 ZNHIT3 ZNRD2 ZRANB1 ZSCAN22 ZSCAN26 ZSCAN29 ZSCAN32 ZSCAN4 ZSWIM3 ZYG11B ZZEF1 ZZZ3
